Paper: PMC12786084
Source: Rummagene, which extracts columns of genes from supplementary tables. Genes are given as human symbols even where the study used another organism, and not in the table's order.

Column: cells-15-00074.nxml-Table_2-Disease
Genes (16): ACE, AGTR1, ATP2B1, CACNB2, CTLA4, FTO, GUCY1A1, HNF1B, KCNJ11, NOS3, NPR3, PPARG, PTPN22, SH2B1, SH2B3, TCF7L2
